Paper: PMC9251034 (part 1 of 3)
Source: Rummagene, which extracts columns of genes from supplementary tables. Genes are given as human symbols even where the study used another organism, and not in the table's order.

Column: 12864_2022_8722_MOESM3_ESM.xlsx-Table_S3-3-Unnamed_1
Caption: In total, 579 (262 upregulated and **3**)  Additional file 3. Differentially expressed lncRNAs, miRNAs and mRNAs
Genes (1852): ABCA2, ABCA7, ABHD13, ABHD17B, ABHD5, ABRAXAS1, ABT1, ACACA, ACKR4, ACOT6, ACP5, ACSM3, ACTR8, ACVR2A, ADAMTS1, ADAMTS9, ADAP2, ADAT3, ADCK2, ADCY9, ADGRF4, ADGRL2, ADGRV1, ADM, ADNP, ADPGK, ADPRM, ADPRS, ADRB2, AFG2B, AGBL2, AHDC1, AHNAK, AHNAK2, AHR, AIMP2, AJUBA, AK1, AKAP1, AKAP11, AKAP5, AKAP8, AKNA, ALDH8A1, ALG11, ALPK1, ALS2CL, ALX1, AMBRA1, AMD1, AMER1, AMFR, AMIGO1, AMOTL2, AMPD3, ANGPTL2, ANKHD1, ANKRD10, ANKRD16, ANKRD17, ANKRD24, ANKRD35, ANKRD50, ANKRD65, ANKS4B, ANKS6, ANXA3, AP3M2, AP5B1, AP5S1, APBA3, APEX2, APOA4, APOLD1, AQR, ARGLU1, ARHGAP24, ARHGAP36, ARHGEF17, ARHGEF18, ARHGEF25, ARID1A, ARID2, ARID4A, ARID4B, ARL10, ARL3, ARMC2, ARMC5, ARMC7, ARRDC3, ASB6, ASF1A, ASF1B, ASPHD2, ASTE1, ASXL1, ASXL2, ATAD2, ATAD5, ATF3, ATF7IP, ATG12, ATL2, ATL3, ATOSB, ATP10D, ATP7A, ATP7B, ATR, ATRIP, ATRN, ATXN7L3, AUNIP, AURKA, B3GALNT1, B3GNT2, B3GNT3, B3GNT5, B3GNT7, B4GALT5, B4GAT1, BACE1, BACH2, BAG3, BAG4, BAIAP2, BARD1, BAZ2A, BBS10, BBS12, BCDIN3D, BCL10, BCL11A, BCL2L11, BCL7A, BCL9L, BCOR, BCORL1, BDH1, BDP1, BEND3, BFAR, BHLHE41, BICD1, BICDL1, BIVM, BLCAP, BLM, BMP4, BNC1, BOK, BORCS6, BRAT1, BRCA1, BRCA2, BRF2, BRIP1, BRPF1, BSDC1, BST2, BTBD7, BTG1, C1GALT1C1, C1QTNF1, C2CD2L, C2CD4B, C3, C3AR1, C4BPA, C5, C6orf141, CA8, CAAP1, CALCB, CAMLG, CAMSAP3, CAND1, CANT1, CAPRIN2, CARD6, CARHSP1, CASC3, CASKIN1, CASP10, CASP8, CASP8AP2, CASS4, CBARP, CBL, CBR3, CBX2, CBX4, CBX6, CBX7, CBX8, CCDC112, CCDC121, CCDC14, CCDC142, CCDC15, CCDC181, CCDC51, CCDC8, CCDC82, CCDC85B, CCDC87, CCDC89, CCL20, CCL5, CCN1, CCNB3, CCNE1, CCNO, CCR7, CD101, CD14, CD58, CDADC1, CDC14A, CDC25A, CDC25B, CDC42EP2, CDC42EP4, CDC6, CDC7, CDCA5, CDCA7, CDH11, CDK12, CDK2, CDK5RAP2, CDKN1A, CDKN2AIP, CDKN2C, CDKN2D, CDS1, CEBPB, CEBPD, CEMIP2, CENPL, CEP170, CEP19, CEP250, CEP57L1, CEP68, CEP76, CEP85, CEP97, CERT1, CFAP20, CFAP45, CGN, CHAF1A, CHD8, CHDH, CHIC2, CHML, CHMP7, CHPT1, CHRM3, CHST11, CHST14, CHSY1, CKAP2, CKAP2L, CKAP4, CLASP1, CLCN3, CLDN1, CLDN8, CLK1, CLN8, CLP1, CLSPN, CMKLR1, CMTR2, CNNM1, CNNM2, CNNM4, CNR1, COA7, COBL, COG8, COL6A2, CORO1A, CORO2A, CPA4, CPNE4, CPNE7, CPT1A, CPTP, CREB1, CREB5, CRYBG2, CRYBG3, CRYM, CSF1, CSGALNACT2, CSKMT, CSRNP2, CSTF1, CSTF2T, CTCF, CTNNBIP1, CTNND1, CXCL2, CXCL8, CYLD, CYP26A1, DAPK2, DAXX, DBF4B, DBR1, DCAF1, DCAF7, DCLRE1A, DCLRE1B, DCLRE1C, DCP1A, DCPH1, DDHD1, DDIAS, DDIT3, DDIT4, DDX20, DDX24, DDX28, DDX6, DDX60, DEF6, DEGS1, DENND2C, DEPDC1B, DEPDC7, DERL2, DEXI, DGKE, DGKI, DHX34, DHX58, DICER1, DIDO1, DISP2, DLC1, DLEC1, DLL1, DLL3, DMP1, DMPK, DMRTA1, DMXL2, DNA2, DNAAF10, DNAAF2, DNAI3, DNAJB1, DNAJC18, DNAJC28, DNAJC30, DNM1, DOK1, DOLK, DOP1A, DPF1, DPYS, DRAXIN, DRC10, DRD1, DROSHA, DSN1, DSTYK, DTL, DTX4, DUSP18, DUSP6, DUSP7, DYNC1I1, DYRK3, E2F2, E2F8, EDRF1, EFCAB8, EFNA1, EFNA2, EFNA4, EFNB1, EGFR, EGR1, EID3, EIF2AK3, ELAC1, ELF3, ELMO2, ELMOD2, ELOVL6, EMSY, ENC1, ENPP4, EP300, EPC1, EPG5, EPHA1, EPHA2, EPHB4, EPOP, EPPK1, EPSTI1, ERBB3, ERCC4, ERCC5, ERCC6, ERCC6L, ERCC6L2, EREG, ERF, ERI2, ERO1B, ERRFI1, ETAA1, ETFBKMT, ETV5, EVA1B, EVPL, EXD1, EXD2, EXO1, EXOC8, EXOG, EXOSC6, EXOSC9, EXTL2, EXTL3, F2RL1, F3, FAAP24, FAM107B, FAM110A, FAM110C, FAM111B, FAM117A, FAM117B, FAM120C, FAM20C, FAM217B, FAM222B, FAM43A, FAM53C, FANCC, FANCF, FANCM, FARP2, FASTKD2, FASTKD5, FBF1, FBXL19, FBXL5, FBXO10, FBXO17, FBXO30, FBXO34, FBXO46, FBXO5, FBXW9, FCGR3A, FCRLB, FDXACB1, FEN1, FEZF1, FHDC1, FHIP1B, FICD, FIGN, FIGNL1, FILIP1L, FITM2, FJX1, FKBPL, FKRP, FLAD1, FLOT1, FLRT2, FLVCR1, FMNL1, FMNL2, FMO5, FOXA1, FOXC1, FOXD1, FOXJ1, FOXJ2, FOXN2, FOXO4, FPGT, FRY, FUT1, FUT4, FZD1, FZD2, FZD3, FZD4, FZD7, G2E3, GAB1, GAL3ST1, GALNT4, GALNTL5, GAN, GARRE1, GATA6, GATAD1, GCC1, GCLC, GDF9, GDPGP1, GEMIN4, GEMIN5, GEMIN7, GEN1, GFOD1, GFRA2, GGA3, GIMAP7, GINS3, GIT2, GK5, GLCCI1, GLCE, GLRA3, GLRB, GLYCTK, GNAI1, GNB1L, GOLGB1, GP5, GPAM, GPANK1, GPAT4, GPD1, GPHB5, GPR137, GPR155, GPR160, GPR176, GPR19, GPR26, GPR63, GPR75, GPRIN1, GPRIN3, GPT2, GRAMD1A, GRAMD1B, GRAMD2A, GRB7, GRK7, GSE1, GSPT2, GSTA1, GSTCD, GTF2E1, GTF3C4, GUCA1A, GUCA1B, GUCD1, GUCY1A1, GYG2, GYS1, GZF1, H6PD, HARBI1, HAS3, HASPIN, HAUS5, HAUS8, HDHD3, HEATR6, HELB, HELLS, HELQ, HERC1, HERPUD1, HES4, HES6, HESX1, HEXD, HEXIM1, HEXIM2, HIF1AN, HILPDA, HINFP, HIRIP3, HJURP, HK3, HMG20A, HMGCS1, HMOX1, HNF4A, HNRNPL, HOMEZ, HOXA6, HOXA9, HOXB3, HOXB5, HOXC6, HOXD9, HPS5, HPS6, HRH1, HS6ST1, HSDL1, HSPA2, HSPA5, HSPA6, HSPH1, HUNK, HYAL2, HYLS1, IARS2, ID1, ID2, ID3, IER2, IER3, IER5, IER5L, IFI6, IFIT1, IFIT2, IFIT3, IFNGR1, IFNLR1, IGSF9B, IKBKE, IKZF5, IL1A, IL20RB, IL22RA1, IL33, IL33R, IL34, IL4R, IMP3, INAFM2, INCENP, ING2, ING5, INKA1, INPP5A, INPPL1, INSIG1, INTS2, INTS5, IP6K2, IQCC, IQUB, IRAK2, IRF1, IRF2, IRF2BP1, IRF2BP2, IRF5, IRF9, IRS2, IRX3, IRX5, ISCA2, ISG15, ISG20, ISG20L2, ITGA1, ITGB1BP2, ITPKB, ITPKC, ITPRIP, ITPRIPL1, ITPRIPL2, IWS1, JADE2, JMJD4, JPH2, JRK, JRKL, JUN, JUNB, KAT6A, KAT6B, KATNAL1, KBTBD11, KBTBD4, KBTBD7, KBTBD8, KCNJ1, KCNJ11, KCNJ14, KCNJ2, KCNK5, KCTD11, KCTD12, KCTD21, KCTD5, KCTD7, KDM2A, KDM2B, KDM3A, KDM3B, KDM6A, KHNYN, KIAA0040, KIAA0586, KIAA1217, KIAA1671, KIAA1958, KIF1C, KIF20B, KIF24, KIF27, KIF3B, KIFC1, KLF10, KLF15, KLF2, KLF4, KLF9, KLHDC7A, KLHL11, KLHL14, KLHL18, KLHL20, KLHL21, KLHL22, KLHL24, KLHL27, KLHL28, KLHL42, KLHL8, KLHL9, KLK7, KMT2A, KMT2D, KNOP1, KPNA5, KRABD3, KSR1, KTI12, L3MBTL3, LARP7, LAT, LAX1, LBR, LBX1, LCMT2, LDLR, LDLRAP1, LEMD3, LEO1, LFNG, LGALS2, LGALS9, LIG4, LIMD1, LIMK2, LIPE, LIPT2, LMBR1L, LMCD1, LMNB1, LMTK2, LONRF1, LPAR5, LPCAT1, LPIN1, LRCH4, LRG1, LRIF1, LRIG1, LRIG2, LRP2, LRP6, LRRC45, LRRC8A, LRRC8B, LRRC8D, LRRC8E, LSM10, LSMEM1, LURAP1, LURAP1L, LY6G6C, LYPD6, LYSMD1, LYSMD4, LYST, LZTS2, MACC1, MACF1, MAD2L1BP, MADD, MAFF, MAGEE2, MAGEF1, MAK, MALT1, MAML2, MAP1A, MAP1S, MAP2K7, MAP3K10, MAP3K11, MAP3K12, MAP3K21, MAP3K3, MAP3K8, MAPK14, MAPK8IP2, MARCKSL1, MARS2, MAST3, MAST4, MASTL, MAVS, MB21D2, MBD4, MBLAC2, MCF2L2, MCM10, MCM2, MCPH1, MDM4, MDN1, MED11, MED13, MED17, MED26, MEF2D, MEI1, MEIS1, MEOX1, MEPCE, MESP2, METRNL, METTL13, METTL14, METTL16, METTL18, METTL25, METTL6, MEX3D, MFSD2A, MGA, MGRN1, MIA, MICAL2, MICALL1, MIDN, MIER2, MIGA2, MINDY2, MIOS, MIS12, MISP, MKRN3, MLKL, MLLT3, MLYCD, MMACHC, MMS22L, MNMIP1, MNX1, MOAP1, MOBP, MOCOS, MOCS3, MOGS, MON1B, MPP2, MPST, MRM1, MRM3, MRNIP, MRPL34, MRPL50, MRPL53, MRPS23, MSANTD2, MSH6, MSL1, MSMO1, MT-ATP6, MT-ND4, MT-ND4L, MT-ND5, MTARC1, MTBP, MTCL2, MTERF4, MTF1, MTFMT, MTHFR, MTMR1, MTMR11, MTRF1, MTSS2, MX2, MXD3, MXD4, MYC, MYD88, MYNN, MYO9A, MYORG, MYT1, MZF1, N4BP3, NAB2, NAGK, NAIF1, NANP, NAPRT, NAT8, NCAPD2, NCAPG, NCBP3, NCK1, NCKAP5L, NCOA1, NCOA2, NDST2, NDUFA3, NEDD9, NEIL3, NELL2, NEU3, NEURL1B, NEXMIF, NFATC2IP, NFATC3, NFIL3, NFKBIA, NFKBID, NFKBIZ, NHERF4, NHLH1, NHLRC2, NIPA1, NISCH, NKRF, NKX3-2, NLRP3, NMB, NMNAT1, NMT2, NOD1, NOD2, NOL4L, NOL8, NOTCH1, NR1D1, NR1D2, NR2C2AP, NR2F2, NR4A3, NRDE2, NSUN4, NUAK1, NUAK2, NUCB2, NUDT12, NUDT14, NUDT16L1, NUDT18, NUDT19, NUFIP2, NUP153, NUP214, NUP43, NUP50, NUP62, NUP98, NXPE3, OAS1, OAS2, OGA, OGFOD1, OGT, OLR1, OMA1, ONECUT2, OPA3, OPHN1, OR4D11, ORC1, OSBPL10, OSBPL11, OSER1, OTX1, OVOL1, OXSM, P2RX7, P2RY1, PAIP2B, PAK6, PALB2, PANX1, PAPOLB, PAQR7, PAQR8, PARP14, PARP9, PARS2, PAX9, PBRM1, PC, PCDH7, PCDHA11, PCF11, PCLO, PCMTD2, PCNX4, PDCD2L, PDE12, PDE6C, PDE7A, PDIK1L, PDK4, PDP1, PDP2, PDXP, PEAK1, PEG10, PELI3, PELO, PET100, PEX10, PEX11A, PEX11B, PEX12, PEX13, PEX2, PEX26, PEX5, PFKFB3, PFKFB4, PGAP4, PGF, PGPEP1, PHACTR4, PHETA1, PHEX, PHF12, PHF13, PHF23, PHF7, PHLDA2, PHLDB3, PHLPP1, PHLPP2, PHTF2, PI4KB, PIAS3, PIAS4, PIF1, PIGB, PIGM, PIK3AP1, PIK3C2B, PIK3CD, PIK3R1, PIK3R4, PIM2, PIM3, PIMREG, PIP4P2, PIP5K1A, PITX2, PKHD1L1, PLA2G15, PLAC8L1, PLAG1, PLAGL2, PLAT, PLAU, PLCXD2, PLEKHA2, PLEKHF1, PLEKHG2, PLEKHG4, PLEKHG5, PLEKHH3, PLEKHO2, PLEKHS1, PLK2, PLK3, PLLP, PLOD2, PLPBP, PLPP3, PLPP7, PM20D2, PMAIP1, PMEPA1, PMS2, PNKP, PNMA1, PNPO, PNRC1, POFUT4, POGK, POGZ, POLE2, POLH, POLM, POLR1B, POLR1G, POLR2A, POLR3H, POM121C, POMGNT2, POP1, POU2F1, POU2F2, POU4F1, PPARGC1B, PPAT, PPFIBP2, PPIF, PPM1D, PPM1F, PPM1K, PPP1R10, PPP1R13L, PPP1R15A, PPP1R15B, PPP1R18, PPP1R26, PPP1R3D, PPP1R3E, PPP1R3G, PPP2R5B, PPP4R4, PRAG1, PRDM11, PRDM4, PRELID2, PRICKLE3, PRMT6, PRMT9, PROB1, PROKR2, PRORP, PRPH, PRR12, PRR14L, PRR15, PRR15L, PRR22, PRR7, PRRT2, PRSS16, PRUNE1, PRXL2C, PTAFR, PTCD1, PTCH1, PTGDR2, PTGER2, PTGES3L, PTGR3, PTGS2, PTPDC1, PTPN22, PTPRU, PTRH2, PUDP, PURA, PUS3, PUS7L, PWWP2A, PXMP4, PXYLP1, QSOX2, QTRT2, RAB11FIP1, RAB11FIP4, RAB11FIP5, RAB19, RAB3GAP1, RAB4B, RAD52, RAI1, RALYL, RANBP6, RAPGEF2, RASEF, RASGEF1B, RASL11A, RASSF10, RASSF5, RASSF7, RAVER2, RBBP5, RBBP6, RBCK1, RBM12, RBM12B, RBM38, RBM45, RBM6, RBMS1, RCOR2, RDH10, RDH14, RELT, RESF1, REV1, RFWD3, RFX5, RFXAP, RGL1, RGMB, RGP1, RGS3, RGS9BP, RHBDL3, RHBG, RHOBTB2, RIC1, RIC8B, RIMS2, RIN1, RIN3, RIOK2, RIOX1, RIPOR2, RMI1, RMND1, RMP64, RNASEL, RNF11, RNF113A, RNF135, RNF144B, RNF148, RNF182, RNF187, RNF223, RNF24, RNF26, RNF34, RNF39, RNF43, RPL37, RPL9, RPP25L, RPP30, RPP38, RPRD2, RPUSD2, RRM2, RRS1, RSAD2, RSBN1, RSPRY1, RSRC2, RTL10, RTL6, RTN4RL1, RUMY1, RUNDC1, RUNX1T1, RUNX2, RWDD2B, S100PBP, S1PR2, S1PR5, SACK1A, SACK1B, SACK1C, SACK1D, SACK1H, SACS, SALL1, SAMD4A, SAP30L, SAPCD2, SART3, SAT1, SAT2, SAXO2, SBK1, SBNO2, SC5D, SCN3B, SCO2, SDE2, SDHAF1, SDHAF2, SEC14L1, SECISBP2, SELENBP1, SELENOP, SEMA4C, SEMA4G, SENP8, SERTAD1, SERTAD2, SERTAD3, SESN1, SESN2, SETD1A, SETD1B, SETD4, SETDB2, SETX, SF1, SFT2D3, SGK1, SGMS1, SGMS2, SGO1, SGO2, SGSH, SH2D3A, SH2D4B, SH3BP4, SH3BP5L, SH3PXD2B, SHPRH, SHROOM2, SIM1, SIN3A, SIPA1L1, SIPA1L3, SIRPB2, SIRT1, SIRT4, SIX1, SIX4, SIX5, SKA3, SKIDA1, SLA2, SLC12A6, SLC15A2, SLC15A4, SLC16A10, SLC16A11, SLC16A12, SLC16A13, SLC16A9, SLC17A5, SLC18B1, SLC19A3, SLC20A2, SLC23A3, SLC24A1, SLC24A3, SLC25A19, SLC25A29, SLC25A38, SLC25A42, SLC25A44, SLC25A46, SLC25A53, SLC26A7, SLC29A3, SLC2A3, SLC30A6, SLC31A2, SLC33A1, SLC35A5, SLC35B4, SLC35C1, SLC35D1, SLC35E4, SLC35G1, SLC38A10, SLC38A2, SLC38A7, SLC40A1, SLC41A1, SLC45A3, SLC45A4, SLC46A1, SLC46A3, SLC48A1, SLC51B, SLC5A3, SLC60A1, SLC60A2, SLC61A1, SLC67A2, SLC68A1, SLC6A9, SLC7A11, SLC7A2, SLC7A7, SLF1, SLU7, SLX4, SMAD6, SMARCAD1, SMARCD2, SMG8, SMTNL2, SMYD4, SNAP29, SNIP1, SNN, SNRNP35, SNX20, SNX33, SOBP, SOCS3, SOCS7, SON, SOWAHA, SOWAHB, SOWAHC, SOX13, SOX17, SOX4, SP4, SP6, SPAG5, SPDL1, SPHK2, SPICE1, SPIN2B, SPINK7, SPPL3, SPRTN, SPRY1, SPRYD4, SPSB1, SPTY2D1, SQLE, SRCAP, SRF, SRGAP1, SRGAP2, SRSF7, SSC5D, ST3GAL4, ST6GAL1, ST8SIA1, STAC2, STAMBPL1, STAP2, STARD7, STARD8, STARD9, STBD1, STIL, STK17B, STN1, STOX1, SUOX, SUPT7L, SUPV3L1, SUSD2, SWSAP1, SYDE1, SYNE3, SYNJ1, SYNPO2L, SYNRG, SYPL2, SYTL2, TAF3, TAF4B, TAF5, TAF6L, TAF7, TAGAP, TAS1R1, TASOR2, TBC1D10A, TBC1D10B, TBC1D2, TBC1D22B, TBC1D24, TBC1D2B, TBCC, TBL1XR1, TBL2, TBX15, TBX20, TCAIM, TCEAL1, TCEAL8, TCF19, TCF20, TCTA, TDRD3, TDRD6, TDRP, TEAD3, TEC, TEFM, TENT5A, TENT5B, TERF2, TERF2IP, TFAP2A, TFAP4, TFRC, TGIF2, TGM2, TGS1, THAP1, THAP11, THAP12, THAP9, THBD, THG1L, THNSL1, THNSL2, TICAM1, TICAM2, TIFA, TIGD2, TIGD3, TIGD4, TIMP3, TIPE1, TIPIN, TIRAP, TJP3, TLCD5, TLX3, TM2D2, TM2D3, TMCC2, TMEM102, TMEM115, TMEM125, TMEM131L, TMEM139, TMEM170A, TMEM170B, TMEM177, TMEM179B, TMEM185B, TMEM186, TMEM192, TMEM200B, TMEM37, TMEM42, TMEM51, TMEM60, TMEM69, TMEM70, TMEM74, TMEM92, TMOD1, TMPO, TMPPE, TMPRSS2, TMUB2, TNFAIP2, TNFAIP3, TNFSF9, TNIP3, TNK1, TNKS2, TNNI3, TNRC18, TNRC6B, TNRC6C, TNS1, TNS4, TOB2, TOE1, TOGARAM1, TOP2B, TOPORS, TOR1A, TP53BP1, TP53INP1, TP53INP2, TP53RK, TPBG, TPST1, TRAF3, TRAF5, TRAF6, TRAM2, TRAPPC11, TRAPPC12, TRAPPC8, TRERF1, TREX1, TRIB2, TRIB3, TRIM11, TRIM13, TRIM21, TRIM24, TRIM27, TRIM32, TRIM35, TRIM36, TRIM38, TRIM4, TRIM41, TRIM45, TRIM46, TRIM59, TRIM62, TRIM65, TRIM68, TRIM7, TRIP10, TRIP11, TRMO, TRMT10C, TRMT5, TRMT61A, TROAP, TRPT1, TRPV4, TRPV6, TRUB1, TSC1, TSC22D2, TSEN2, TSHZ1, TSPYL1, TSR1, TST, TTBK1, TTC28, TTC33, TTC36, TTC5, TTF1, TTI1, TTPAL, TUBD1, TUT1, TUT7, TWNK, TXNDC11, TYSND1, TYW2, UBE2L6, UBE3D, UBIAD1, UBN1, UBN2, UBQLN2, UBXN11, UBXN7, UGCG, UHRF2, ULK1, UMPS, UNC5CL, UNG, UPF2, UPK3BL2, USP18, USP21, USP31, USP35, USP38, USP43, USP44, USP49, UTP23, UTP3, VAMP1, VANGL1, VASN, VAV3, VAX2, VCAM1, VCPIP1, VDR, VEPH1, VIPAS39, VLDLR, VPREB3, VPS18, VPS33A, VPS37C, VPS37D, VSTM5, WBP1L, WDFY3, WDR20, WDR25, WDR44, WDR47, WDR6, WDR74, WDR81, WDR82, WDR91, WEE1, WFDC3, WFS1, WHAMM, WIPF2, WNK3, WNT5A, WRAP53, XKR7, XKR8, XKRX, XPC, XYLT2, YLPM1, YTHDF2, ZBED1, ZBED11, ZBED4, ZBED5, ZBP1, ZBTB1, ZBTB12, ZBTB14, ZBTB21, ZBTB25, ZBTB32, ZBTB33, ZBTB37, ZBTB4, ZBTB40, ZBTB47, ZBTB5, ZBTB7A, ZBTB7B, ZBTB8A, ZBTB8B, ZBTB9, ZC2HC1C, ZC3H12A, ZC3H12D, ZC3H6, ZC3HAV1L, ZCCHC18, ZCCHC3, ZDHHC13, ZDHHC24, ZDHHC5, ZFAND2A, ZFAT, ZFHX2, ZFHX4, ZFP14, ZFP36, ZFP62, ZFP90, ZFYVE19, ZGRF1, ZHX3, ZKSCAN4, ZKSCAN5, ZKSCAN8, ZMYM1, ZMYM3, ZMYM5, ZMYM6, ZNF10, ZNF112, ZNF114, ZNF140, ZNF142, ZNF174, ZNF180, ZNF189, ZNF200, ZNF217, ZNF239, ZNF260, ZNF263, ZNF281, ZNF283, ZNF304, ZNF318, ZNF319, ZNF322, ZNF331, ZNF341, ZNF35, ZNF354A, ZNF367, ZNF385A, ZNF395, ZNF397, ZNF407, ZNF41, ZNF436, ZNF445, ZNF446, ZNF449, ZNF45, ZNF462, ZNF469, ZNF471, ZNF473, ZNF483, ZNF484, ZNF518A, ZNF518B, ZNF521, ZNF526, ZNF554, ZNF565, ZNF570, ZNF579, ZNF592, ZNF597, ZNF605, ZNF614, ZNF629, ZNF630, ZNF638, ZNF646, ZNF653, ZNF654, ZNF668, ZNF688, ZNF689, ZNF691, ZNF70, ZNF703, ZNF704, ZNF710, ZNF74, ZNF764, ZNF782, ZNF786, ZNF787, ZNF821, ZNF827, ZNF839, ZNHIT2, ZNHIT6, ZNRD2, ZNRF3, ZSCAN2, ZSCAN29, ZSWIM1, ZSWIM3, ZSWIM4, ZSWIM6, ZUP1, ZYG11B, ZZEF1

Column: 12864_2022_8722_MOESM3_ESM.xlsx-Table_S3-4-Unnamed_1
Caption: In total, 579 (262 upregulated and **3**)  Additional file 3. Differentially expressed lncRNAs, miRNAs and mRNAs
Genes (185): ABL2, AKAP8, AKAP8L, ALDH8A1, AMPD1, ANK2, ANKFY1, ARID1A, ARID3B, ARID4B, ATF3, ATP8B2, B2M, B3GNT5, BAG3, BHLHE40, BHLHE41, BTG2, C2CD4B, CCN1, CCNL1, CDC40, CELSR3, CHD2, CLK1, CREB1, CREB5, CREBRF, CSRNP1, DDIT3, DDX23, DMTF1, DNAJB1, DNAJC16, DUSP1, DUSP7, DUSP8, EFCAB8, EGR1, EHD4, ELF1, ELOA, ENC1, ENKD1, EPG5, ERC2, ERRFI1, ESPL1, ETS2, EXTL3, FAM161A, FAM171B, FCGR3A, FILIP1L, FLRT3, FOS, FOSL1, FREM2, GEM, GP5, GPR39, GPRC5A, HECA, HELB, HSPA6, HSPH1, IER2, IER5, IFIH1, IFIT1, IL6, IP6K2, IRS2, ITGA5, JMJD1C, JUN, JUNB, KATNAL1, KDM6A, KDM6B, KLF4, LEKR1, LHFPL2, LRRC8D, MAFG, MAST4, MCL1, METTL1, MMP25, MOGS, MRC1, MSANTD2, MT-ATP6, MT-ATP8, MT-CO1, MT-CO2, MT-CO3, MT-CYB, MT-ND1, MT-ND2, MT-ND3, MT-ND4, MT-ND4L, MT-ND5, MT-ND6, MXD1, MYC, MYNN, NDUFB4, NFIL3, NOCT, NOP56, NR1D1, NSRP1, NUAK2, ORMDL2, OSER1, PAXBP1, PC, PCF11, PCLO, PER1, PI4K2A, PMAIP1, PMPCB, POLR2B, PPP1R10, PPP1R15A, PTGER1, PTGS2, R3HCC1L, RABGEF1, RAPSN, RASGEF1B, RASSF1, REL, RFX3, RND3, RNF26, RTL6, RYR1, SEMA4B, SFN, SH3GL2, SIK1, SLC12A6, SLC19A2, SLC6A20, SLC7A2, SLF1, SMARCC2, SMCR8, SNIP1, SORBS1, ST6GALNAC6, STIM2, STK25, SYDE2, SYNDIG1L, TBC1D9, TET2, TIPARP, TMEM236, TNFAIP3, TOP2B, TOPBP1, TPH2, TRMT61A, TTC38, TXNIP, UBAP1, ULK2, USP48, WRN, YOD1, ZBTB10, ZFP36, ZFP36L1, ZNF189, ZNF200, ZNF408, ZNF471, ZNF507, ZNF81, ZNFX1

Column: 12864_2022_8722_MOESM4_ESM.xlsx-Table_S4-1-Unnamed_8
Caption: predicted from DElncRNAs and DEmRNAs by correlation analysis between lncRNAs and mRNAs [32]. Finally, 36**4**  Additional file 4. Prediction results of the target genes of DElncRNAs
Genes (262): ACADM, ACTR6, ADCY3, ADCY8, ADIRF, ADORA2B, ADSL, AKAP8, AKAP8L, ALDH1L1, ALKBH8, ANKRD13A, AP1S2, ARFGAP3, ARHGEF39, ARL4D, ARMC5, ARPC1A, ARPC5, ATP2A2, ATP4A, ATPAF2, BCAS2, BCL2L13, BLTP3B, BOP1, BPGM, BRD2, CAPS, CCDC106, CCM2, CCND1, CDC20, CFL2, CHAF1A, CHD2, CHD3, CLDN15, CLEC16A, CNTROB, COQ2, COX10, CYTH3, DARS2, DCTN2, DCUN1D4, DGKD, DHX38, DIP2A, DPH3, DUSP16, DYNLRB1, ELMOD1, ELOVL1, EMX2, ERI3, ESAM, ETF1, FAHD2B, FAM161A, FAM53B, FBXO42, FNDC7, FNTA, FUBP1, FUT2, FUT4, GFUS, GH1, GLTP, GOSR2, GPR137, GRB14, GTF3A, GTF3C2, HAAO, HAP1, HAS1, HEATR6, HES1, HNRNPA2B1, HNRNPAB, HOXA10, HOXA7, HOXB2, HOXD8, HSPA9, IDNK, IER5, IL12A, INPPL1, INSL5, IRX5, ITGAD, ITGB7, ITM2B, IZUMO1, JADE2, JUP, KCNAB2, LAMTOR3, LAMTOR5, LCN10, LCN6, LDHA, LDHD, LRCH4, LRRC75A, LYN, MANSC1, MAP2K1, MAP3K2, MATN2, MBD6, MED8, MOB1A, MOSPD3, MPHOSPH8, MPND, MRPS18C, MSH4, MYH11, MYO1G, NANOG, NANP, NCKIPSD, NDUFAF2, NDUFAF7, NDUFB3, NDUFS6, NIPSNAP1, NOL9, NOS2, NPTXR, NR1I2, NRBF2, NUS1, OASL, ORC2, OTUD7B, P2RY2, PABPN1, PARP2, PAXIP1, PC, PCNT, PEDS1, PHACTR4, PHYHIPL, PIGG, PIK3AP1, PIK3R2, PITPNB, PLA2G1B, PLCB3, PLEKHA6, PLEKHF2, POLDIP3, POU3F3, PPIA, PPP1R3E, PRCD, PROSER1, PRPF38B, PSMA5, PSMB9, PSMD11, PTK2, PTRHD1, PUM2, PXN, PYCR3, RAB42, RANBP3, RB1, RBM12B, RBM4B, RCC1, REC8, REST, RMND1, RNF113A, RNF223, RPL4, RPL7, RPS26, SAP25, SBSN, SCFD1, SCX, SDCBP2, SEC31A, SERHL2, SETD5, SF3B1, SF3B4, SHROOM2, SIT1, SKA3, SKP1, SLC20A1, SLC25A15, SLC25A28, SLC2A11, SLC3A2, SLC45A1, SNX17, SNX29, SPACA3, SPG7, SPRY2, SPTBN2, SREBF1, ST3GAL3, ST6GALNAC2, STOM, SUZ12, SYPL1, SZRD1, TAF3, TGFBRAP1, THAP12, THAP9, TJP2, TM9SF3, TMEM121, TMEM147, TMEM266, TMEM41B, TNIK, TNIP2, TNRC6B, TRAPPC1, TRIM27, TSSK4, TSTD3P, TTC19, TTC5, UBC, UBE2B, UBQLN1, USP32, USP46, USP48, WDR74, WDR91, YWHAE, ZBTB37, ZBTB48, ZDHHC3, ZFAT, ZFP1, ZFP36L2, ZFYVE28, ZNF169, ZNF217, ZNF438, ZNF513, ZNF784, ZNF829, ZNF865, ZWILCH
